Source: Rummagene, which extracts columns of genes from supplementary tables. Genes are given as human symbols even where the study used another organism, and not in the table's order.

Genes (413): TTN, SPATA31F1, USP17L2, ALG12, OR52L1, TBCC, WDR87, HRNR, OR4C46, PSPH, ZNF99, SPEGNB, NLRP4, FAM90A1, TSPAN33, ZNF860, OR14I1, ADAMTS7, OR8G5, OBSCN, KCNJ12, RECQL4, CCDC40, ZNF584, FMN2, ZNF763, AHNAK2, QRICH2, KANK3, LRP3, MUC5B, ACAN, CEP126, SYNC, MRGPRX4, STAB1, TPSB2, RFPL4AL1, PCDHA4, ADRB2, MUC3A, IL18R1, ZNF568, NACAD, MACROD1, ZDHHC11, FAT1, PRAMEF4, MEFV, ZNF600, OR2L8, ACIN1, ZNF729, PABPC3, ADGRF5, AKAP13, OR6N1, OR13F1, PCARE, OR1L6, VWF, KRTAP10-2, OR52N1, SRR, IGFN1, PSG4, COL9A3, NES, RTF2, SFTPC, ICAM3, ABO, PCDHB3, ZNF518B, LDHAL6B, ZNF30, TUBB8, GPER1, ALPK1, DNAAF3, POM121L12, ZNF208, PLEC, OR4N5, TMEM259, CD276, JRK, PRAMEF19, ACSF3, OR4C16, OR8B2, HELZ2, OR6T1, FUCA1, SLC45A4, PERM1, MAGEB16, TUBA3E, SPATA31H1, F5, WFS1, GOLGA6L2, UBQLNL, DST, KIF2B, METTL22, COL18A1, APOBEC4, ZNF497, KIF26A, KNL1, IVL, OR10G9, PABPC1, CHGB, CMYA5, EXOC3L4, ZNF45, FRG2C, KRT74, CLCNKB, KIF4B, OR4L1, KLHDC7A, IFITM2, OR51I1, ZNF235, CEP295, MKI67, SNX18, OR51B2, CELSR2, DYRK4, GEMIN4, CRYBG1, OR4K1, C10orf71, TRMT112, HJURP, XIRP2, PCDHB10, PARP4, MUC16, ADAM21, FNDC1, KRTAP10-7, ACTG1, ANKRD36C, PRAMEF17, OR52E6, TLR10, OR1B1, ZNF534, OR2T12, ASPM, PIGZ, OR51A2, OR2T34, ZNF217, FCGBP, ANKRD36B, KRTAP10-10, NLRP1, CAP1, RESF1, ZNF749, MEPE, OR5B3, VCAN, PIKFYVE, MYH3, TSPAN10, OR52J3, RNF14, CHTF18, PPP1R15A, CCDC185, FBLN2, MUC12, OR5H14, BTN3A2, PCSK5, ZSWIM2, TAPBPL, VWDE, TUBA4A, ZNF835, PCDHB15, OR7A17, RP1L1, KANK4, TSHZ1, OR2W3, ADGRG4, KDM6B, C4orf50, APOBEC3H, OR10D3, PRAMEF1, C11orf96, MAP2K3, FUT6, SLC22A31, ZNF225, HAP1, ADAMTS1, RPGR, TOGARAM2, MINAR1, MAGEC1, PTX4, GPRIN2, KYAT3, ZNF585A, OR8H2, MIA3, LGALS8, ZNF155, RHOT2, NDNF, OR52N4, IQCN, FPR1, NOM1, ZNF598, UGT1A5, FAT2, TACC2, COL27A1, CSNK2A3, NPIPB15, CTBP2, ZNF443, KLHL38, OR6S1, NEURL1, FOXD4, OR1N2, ELOA2, OR51M1, ZNF492, GMPR, JCAD, CFAP61, ZFPM1, USP36, ITPKB, FSIP2, OR4K15, PLIN4, TPSD1, OR2T33, DCHS2, TLR1, ADGRF4, KANK1, APIP, RBMX, OR10G7, SNX19, PRUNE2, ATOSA, KRTAP10-3, SERPINA3, IFNA10, ARHGEF4, ZNF117, SYTL2, MXRA5, ATP10B, LRTM3, PCDHB7, PRAMEF2, MUC17, OR6B3, OR11L1, MICAL2, SBK2, NLRP13, NCKAP5L, FSCB, OBP2A, UGT1A7, FAM181B, OR4C5, ZNF283, NSD1, KRTAP10-1, ZNF577, OR52E4, ZNF804A, PCDHB8, LCE1F, STARD9, ITPRID1, CNTNAP3, ZBTB4, TNS1, PIAS3, NCKAP5, GRIN3B, VCF1, GOLGA6L6, CCDC110, SPOCD1, SH3BP4, SRL, CLN3, EBPL, CHSY1, ARMCX4, PPP1R26, ZNF468, PTK6, CTU2, FAM135B, ABCA7, OR51Q1, DOCK8, CBR1, USP17L7, DACT2, OR5H6, OR10G2, PRMT2IP, IL4R, LRRFIP1, EYS, KRT83, PRRC2B, HCN2, OR1I1, KRTAP12-2, ANKLE1, ZNF831, CRYBG2, ESPNL, PSMD13, ZNF160, CPN2, TRMT9B, SPATA31E1, VCX2, PLD4, OR51B6, PPL, FOXQ1, ZNF347, OR8D4, OR52H1, ZFHX3, CHRNA4, UVSSA, PCDHA8, STON1, ANKRD24, KRTAP10-6, HNRNPCL1, C1orf167, FAM220A, OR7A10, FUT5, UBE2T, PRAMEF10, PCDHB6, TRIOBP, GOLGA8S, GGTLC2, NAT14, PSAPL1, OR1S1, KRTAP10-9, OR10G4, KIF20B, UGT1A3, SLC35G4, CTSF, CD180, ABHD4, ZNF681, OR13C5, ZSCAN5B, APOL4, OR6C74, LINS1, RBMXL3, POTEC, GARIN5B, OR5L2, POM121L2, SH3TC1, OR10H5, PCDHB4, TTC23, CENPF, SLC35G5, ZNF880, ZNRF4, GBP4, PCDHA9, MROH5, APOL1, PRAG1, ALPK2, MAP10, KRT14, PCDHB9, ZNF778, OR52B6, TNRC18, MYO1E, CYP2A7, OR13C2
Column: 41389_2022_411_MOESM15_ESM.xlsx-high-kataegis_all-Gene; 41389_2022_411_MOESM15_ESM.xlsx-Sheet5-Gene
Caption: FUSCC kataegis stratified by A3C expression

Genes (407): WDR89, OR6T1, ALPK1, GMPR, PSAPL1, TRIL, PCDHB4, MICAL2, EPPK1, ADGRG4, MAGEB16, TMEM121B, PRAMEF1, MIA3, ZDHHC11, OR51I1, PIGZ, ZNF778, C19orf25, KIF26A, ALPK2, JCAD, OR13F1, POLRMT, TLR1, NOM1, PRAMEF19, CTSF, ANKRD35, PCDHB6, KANK4, CCDC185, OR7G3, SLC7A4, OR5H14, KRTAP10-3, PIAS3, OR4C46, OR2T34, NLRP13, SPEGNB, SBK2, ADGRF5, POM121L12, TTN, SRL, OR51B2, MAP3K21, SLC35G6, FBLN2, OR2T8, SNX19, RNF14, IL18R1, CD180, UGT1A5, IGFN1, HELZ2, KIAA1549, ZNF584, OR4K1, USP17L2, C4orf50, COL8A2, UVSSA, KRTAP10-1, KANK1, CHRNA4, VWDE, CAP1, OR2L8, RPGR, MYH3, PLIN4, PCDHB7, PCDHB3, GGTLC2, PRRC2B, OR10G2, ZNF155, OR4N5, ZNF443, GOLGA6L2, ALG12, C11orf96, ALPP, UBQLNL, MAP2K3, PLD4, OR14I1, ZNF534, CHPF, MACROD1, KANK3, KRTAP10-10, CCDC40, LMF2, ADAMTS7, ZNF99, ZNF117, FAM181B, CCDC110, SLC39A4, ELOA2, FOXQ1, KIF20B, SH3TC1, CPN2, ANKLE1, STAB1, CEP126, NCKAP5, REV3L, ZNF681, TSPAN33, TOGARAM2, KRTAP10-2, OR11L1, ARMCX4, TAPBPL, C4orf54, OR10H5, SRR, QRICH2, FSIP2, MUC3A, MAGEC1, APOL4, FRG2C, RP1L1, TRMT112, ACSF3, ZNF208, FRG2B, ZNF860, GPRIN2, CNTNAP3, KLHL38, OR8D4, OR7A10, COL9A3, C10orf71, TTLL2, ADAM21, OR4L1, LINS1, SERPINA3, FAM135B, DACT2, MKI67, HRNR, KRTAP10-7, PCDHB10, OR2L2, OR6N1, KRTAP12-2, RESF1, WFS1, PARP4, CSNK2A3, SLC45A4, TUBA4A, STON1, MTUS1, MUC17, OR52N4, FAM90A1, PRAG1, ZNF804A, MUC5B, ZNF813, DNAAF3, PCDHA4, ZNF45, ZNF468, BRAT1, GEMIN4, OR10T2, SNX18, OR1S1, FMN2, SRRM5, ZNF585A, ANKRD36C, OR10G7, PERM1, RAB40AL, ZNF283, ZFPM1, PSMD13, CAVIN3, ZNF225, HRCT1, SRP19, PRAMEF2, USP17L7, MEPE, OBSCN, GARIN5B, MUC16, ASPM, OR13C5, IFNA10, LRRK1, OR2T12, OR2W3, TUBB8, OR10G9, NCKAP5L, HJURP, ZNF626, CEP295, KRTAP10-9, SPOCD1, CMYA5, FOXD4, KRT14, RYR1, TSHZ1, KNL1, ARHGEF4, FPGT-TNNI3K, PCDHB16, ACTG1, OR51M1, PABPC3, TNK2, OR1I1, ZNF749, PRUNE2, OR6S1, PCDHA9, OR52N1, TXNDC2, CSPG4, OR2T33, ZNF568, NDNF, OR52J3, ZNF804B, OR6B3, ESPNL, ZNRF4, EBPL, OR8S1, JRK, ITPKB, OR5L2, LRTM3, ESRRA, IRF2BPL, CD276, XIRP2, ADRB2, SLC35G4, KIF2B, ABO, LRRFIP1, BICRA, ZBTB4, BTN3A2, ADAMTS1, IQCN, SLC16A11, HNRNPCL1, TRIOBP, OR4N2, FSCB, DCHS2, WDR87, OR8G5, NAT14, FAT2, CLCNKB, CRYBG1, GRIN3B, LDHAL6B, KYAT3, GOLGA6L6, SAMD15, RBMX, PRAMEF10, CYP2A7, OR51Q1, PCSK5, ZNF729, OR10D3, NEURL1, MAP10, MUC12, APOBEC4, ACAN, NACAD, KCNJ12, FNDC1, OR5H6, FAM220A, FUCA1, CFAP61, PSG4, MROH5, ZNF880, TBCC, DOK7, MRGPRX4, FCGBP, F5, SPATA31F1, ADGRE2, PCDHB8, OR52E4, OBP2A, TRMT9B, OR52B6, PPP1R15A, ABHD4, TSPAN10, KRT83, HAP1, PSPH, SLC35G5, PCDHA3, PCDHB15, FAT1, OR2T5, FPR1, VCF1, WDR38, SPATA31E1, ZNF518B, GBP4, OR11H6, OR8B2, TNS1, UGT1A7, OR51A2, OR5B3, POTEC, CHTF18, PGAP6, APIP, PPP1R26, OR1N2, TTC23, TUBA3E, OR4C16, RHOT2, VCX2, TPSD1, CHGB, PTK6, TACC2, PLEC, OR10G4, NPIPB15, IL4R, ZNF30, OR1B1, OR51B6, C1orf167, CENPF, ZNF235, APOL1, CTBP2, OR1L8, ZNF133, EYS, TLR10, DYRK4, PCARE, SYTL2, MXRA5, IFT70A, OR52H1, OR52L1, NES, SPINK5, MYEOV, SFTPC, TSPEAR, VCAN, TNRC18, OR1L6, OR13D1, OR4K15, ZNF497, KRT74, BRCA1, ABCA7, ZNF211, ZNF577, PCDHB9, CLN3, AHNAK2, PTX4, ATOSA, STARD9, ZNF347, AKAP13, OR52E6, APOBEC3H, KDM6B, MRGPRX3, ADAD2, TPSB2, KLHDC7A, CTU2
Column: 41389_2022_411_MOESM15_ESM.xlsx-low-kataegis_all-Gene
Caption: FUSCC kataegis stratified by A3C expression

Genes (62): NPIPB15, MROH5, TPSD1, C11orf96, ABO, SNX19, CNTNAP3, OR10G7, KLHDC7A, HRNR, SBK2, SLC35G4, OR51Q1, OR51B6, POM121L12, PABPC1, NES, FAM220A, ZNF880, COL9A3, PABPC3, PCDHB7, PCDHB9, RBMX, SLC35G5, TRMT112, OR4L1, ADAMTS7, PRAMEF19, OR13C5, OR52N1, CPN2, KRTAP10-7, KRTAP10-1, UGT1A5, MAP2K3, CLCNKB, OR2T12, TUBB8, SFTPC, MUC3A, ZDHHC11, KCNJ12, GPRIN2, KRTAP10-2, PCSK5, OR8B2, APOL1, OR52L1, PRAMEF2, MUC12, FOXD4, USP17L7, PRAG1, FAM181B, TPSB2, AHNAK2, FUT6, ZNF568, MAGEC1, GGTLC2, MICAL2
Column: 41389_2022_411_MOESM15_ESM.xlsx-high-C_kataegis-Gene
Caption: FUSCC kataegis stratified by A3C expression

Genes (71): FAM220A, KRTAP10-2, APOL1, ESRRA, KRT14, OR10G7, TPSD1, TUBB8, OR4L1, SNX19, MUC12, KCNJ12, C11orf96, OR10G2, PABPC3, MAGEC1, ZNF880, AHNAK2, OR51Q1, PRAMEF19, ZNF568, PLIN4, ZNRF4, NPIPB15, PSG4, PRAG1, RBMX, GPRIN2, PCDHB9, OR51B6, MROH5, JRK, FOXD4, CHGB, PRAMEF10, PCDHB7, MAP2K3, HRNR, OR52L1, KLHDC7A, MUC3A, TPSB2, NES, KRTAP10-7, MICAL2, PCDHA4, OR2T12, UGT1A5, ACSF3, FAM181B, SLC35G5, SLC35G4, ACAN, OR11L1, TNS1, CLCNKB, POM121L12, TRMT112, PCDHB16, SBK2, COL9A3, OR52N1, OR8G5, CPN2, PCSK5, ADGRE2, FMN2, OR13C5, WDR89, ABO, LDHAL6B
Column: 41389_2022_411_MOESM15_ESM.xlsx-high-C_kataegis-Gene_1; 41389_2022_411_MOESM15_ESM.xlsx-low_C_kataegis-Gene
Caption: FUSCC kataegis stratified by A3C expression

Genes (362): PDE11A, NMI, CPS1, SIRPG, TAS2R46, TRPM8, OBSL1, NPHP3, MUC2, MUC5B, TLK1, ACAN, SMCO1, PABPC3, LYZL2, NBPF9, SP140L, KIF16B, CNPPD1, TMEM237, MAP3K13, FRMPD3, CFAP221, PLCB4, SP100, HOXD12, SAG, R3HDM1, STK35, KRTAP4-6, KRTAP10-4, RGPD3, C1QL2, IFT54, ZFAND2B, AHNAK2, PTPRH, VCX, CAPN10, RAD21L1, NINL, SCRT2, CNTNAP3B, SOWAHC, KCTD18, SLC35G4, MZT2B, PDE12, IHH, MUC4, UGT2B28, PDE4DIP, OR8U1, SH3BP4, MARCHF7, NAF1, ANKRD36, UGT1A5, HOXD3, CHD4, MUC12, DNAJC10, OSGEPL1, FSIP2, BARD1, CASP10, RBM20, GAGE12J, ANKRD36C, SMPD4, PAX3, RAB3GAP1, CST9L, GFRA4, COL3A1, GZF1, MAVS, INO80D, NPIPB15, WASHC1, PRAM1, CCDC148, OPN1LW, NCKAP1, ALS2, GIGYF2, KRTAP5-1, INPP1, GRM8, TXNDC5, CKAP2L, ERBB4, CES1, USP40, UBXN4, RRBP1, PRAMEF9, PARP4, TUBB8, ANKMY1, IL1RN, SPATS2L, NEU4, ATP5F1A, STAT4, UGT1A6, KIF1A, TMC2, PRR21, PRAMEF4, NDUFA10, PSD4, CYP27C1, MFSD6, CDC25B, TTL, COL4A3, ESPNL, NCKAP5, SP110, COL6A3, ITPRID2, CXCR2, ACVR1C, ESF1, KIAA2012, FBF1, CATIP, IL1A, GOLGA6L6, TMEM26, CRNKL1, PCMTD1, PLA2R1, IGFN1, PRAMEF1, TRIP12, SPEG, INPP5D, SESTD1, MUC20, PTPRF, KLF7, MYO1B, ZDBF2, APH1B, GPR35, RIF1, CAVIN2, ST6GAL2, INHBB, MGAM, ERFE, RASGRP1, PARD3B, PRKAG3, SCN9A, HOXD4, OR4F5, CYBRD1, OR2T33, EBF4, MYO7B, OR6B3, FOXQ1, NEU2, OR9G1, AGAP1, SLC40A1, SLC4A10, SLC24A3, RAB11FIP3, SERPINE2, MON1A, GLRX3, CCDC74B, TMEM198, FAM124B, RIMBP3, ZNF676, NBPF12, RFTN2, SDK2, TFPI, COPS9, ASB18, DZANK1, OR6B2, TIAM1, MUC6, ANKRD44, SP5, RNF187, FRMD4B, PAK5, SSTR4, PASK, CCNT2, SP9, MARCHF4, KCNJ9, HDAC4, NBPF10, RGPD2, IFT70A, NEB, BAGE3, BCL2, NBEA, OR4C45, RP1L1, FAM90A1, HYDIN, EVX2, UGT1A3, ZSWIM2, HECW2, NRP2, CLDN17, SCN3A, UBR3, SGO2, FASTKD2, TMED3, ACSS1, CFLAR, POLR2D, DNAH7, ADAM33, CSMD2, OTUD4, RETREG2, PYGB, ABCA12, MGAT5, MZT2A, LRIG3, CSRNP3, CD93, HNRNPCL2, C20orf96, TUBA3E, PLCL1, TNS1, NGEF, SLC9B1, ITGB6, RBMX, DHRS9, FOXD4L1, INHA, OLA1, TTN, KCNJ12, NOP56, MUC16, ZNF141, STEAP3, SF3B1, TANC1, ATRN, TAS2R43, TAS2R31, LIMS2, EFHD1, NIF3L1, IQSEC3, CCDC141, SCRN3, WDR33, STRADB, PPP1R1C, GPC1, WIPF1, POTEF, GOLGA6L2, BMP8B, SCLY, GGTLC1, THSD7B, FAM153A, ATG16L1, SIRPB1, NXPH2, PJVK, SLC25A5, MDH1B, HNRNPCL4, NPHP1, CNTNAP3, CTLA4, CPO, COL4A4, WDR75, ACADL, TTC21B, SNX5, FCGBP, CFAP65, CLEC14A, UGGT1, USP6, PSG5, LRP2, SLC35G5, BFSP1, STEAP1B, ABHD17A, SPHKAP, MYO3B, ERICH2, ANO8, POLR1B, HRNR, CTDSP1, PLCH2, TAGAP, SCN7A, FRG1, COBLL1, ASB16, CST9, RAB6C, SPAG16, RBCK1, HOXD13, MUC3A, MUC19, PTH2R, KRT18, C2orf69, MUC5AC, LRRFIP1, CHGB, TAS2R30, LRP1B, CALB2, SLC4A3, FUT5, FGFR1, CHPF, GPD2, PLEKHM3, MAP3K19, FOXO6, RBMXL1, LCT, GXYLT1, MED13, ANAPC1, ENTPD6, GPR55, FN1, LIPK, LY75-CD302, DPP10, PLIN4, KCNJ13, ARMC9, TRAK2, ZNF142, CSPG4
Column: 41389_2022_411_MOESM30_ESM.txt--Gene
Caption: H6c7 A3C newly occured SNVs

Genes (49): COL18A1, MSR1, RSPO1, OBSCN, ACTC1, CPN2, MYT1, RHPN2, SLC4A1, ZNF662, B3GALT2, NELFA, FLT4, RLN1, EGFLAM, OSBPL6, HTR2A, PEG3, HLA-DRB1, CDK11B, FPGT-TNNI3K, NPAS4, OPN1LW, SULT1A2, TP53, LAMA1, PSD3, PLIN4, DRC5, NRXN3, AFF2, ARSI, ADAMTS16, SAMD7, COL5A1, ZFR, PRSS3, ZDBF2, KRAS, NKD1, NASP, GRIN2D, KLHL38, PDXDC1, ENGASE, IGSF10, TMEM67, TRHR, HLX
Column: 41389_2022_411_MOESM21_ESM.xlsx-6879-gene
Caption: TCGA-SNP

Genes (39): HRNR, SLCO1C1, TACC2, SERPINB5, SPARC, CLEC10A, SLCO1B3, CELSR3, OR5D13, ADGRF4, PDZRN3, CPAP, SYNJ2, KRAS, INTS1, TRIM73, OPCML, FRG2B, PCDHA4, MYO9A, FLRT2, PRPS1, UGGT2, SPTBN4, TP53, IGFALS, PCDHGB6, CNOT6L, WNT7B, VPS29, CACNA1A, ADNP, MUC16, LNP1, CDC27, LAMB2, WTAP, ZNF285, ULK4
Column: 41389_2022_411_MOESM21_ESM.xlsx-7644-gene
Caption: TCGA-SNP

Genes (69): GDF3, BMP8A, CA8, KRT75, PKD1L1, DEK, UBASH3A, KCNA6, SLC14A2, PSD3, DDB1, JAKMIP1, OR4Q3, PABIR3, UGT2B28, HLA-DQB2, NTM, GNB3, SALL1, PLPPR2, BLTP1, MYOG, LRRC43, C16orf89, TRIM49, UGGT2, CR1, APOB, CDC27, KRT8, LRP2, TRPC3, NTRK2, TRPV6, LAMB3, REG3A, DYRK2, SLC44A5, KRT77, WNK1, ATP2B3, IGSF22, ITGB4, GRIK5, MLLT3, ADCYAP1, CFAP65, FMN2, DLGAP3, EPHB6, ZNF676, P2RY4, IZUMO2, LRRC23, FN1, RS1, PKHD1L1, CROCC, KPRP, TBP, MYO16, SVOPL, GSDMC, PBRM1, HOXA1, SRRM2, ATXN1, ICE1, NDST3
Column: 41389_2022_411_MOESM21_ESM.xlsx-7645-gene
Caption: TCGA-SNP

Genes (74): CKM, CYLD, PHACTR3, IL20RA, PRICKLE1, BRD4, VEZF1, CYP2A6, MYH6, MATN4, BPIFB1, DHX40, FN1, MYH14, NUAK1, LTB4R, ANK3, ING1, USH2A, MLLT3, TP53, POLA1, MRGPRF, LAPTM4B, DPY19L1, GABRA6, GTF3C1, SLC30A8, APPL1, SAC3D1, NBPF10, POM121L12, SEC24C, DRD2, CTSF, ARHGAP31, EFEMP2, TRIM42, KRT38, CDC50A, ARHGEF17, RAPGEF2, GLRX3, JCHAIN, P2RY6, TSHZ2, MAEA, TPTE, CCKAR, MYRF, CTBP2, BEST3, OSBPL1A, CCDC171, GLI3, POPDC1, QRICH2, CPE, GABRB1, ARHGEF10, ADAMTS10, ESCO2, USP42, FOLH1, LRFN5, SLC5A3, INHBA, KRAS, UNC5D, SPACA7, ALAS2, DPP6, KLHL28, OR1C1
Column: 41389_2022_411_MOESM21_ESM.xlsx-7646-gene
Caption: TCGA-SNP

Genes (67): HLA-DRB1, CACNA1E, ADGRG4, TMCC2, FANCD2, EXOSC8, TTN, ZNF880, ADH1A, TYRO3, NLRC5, RYR1, NKX2-2, TP53, EP400, ACTA1, MUC16, IGSF10, PPP1R9A, LRRCC1, PIK3CA, CELSR3, ACOT11, AKAP11, KRAS, ADAMTSL1, OR2L13, NELL2, GPR45, EPHA2, FPGS, BCKDHA, LMLN, CUBN, ZNF671, TSSK6, PCDHA2, PGAP2, ST8SIA6, TECR, ZNF777, MAGEB16, NFATC2, RTN4RL1, SEC31B, MUC6, UQCRC2, RBMXL1, ERCC2, NCOA6, KIF18B, ADCY8, LUC7L3, SLC37A1, LRFN5, ANK3, GDE1, DDX31, HAUS7, GFUS, MYT1, TDG, SPEM2, OR11H1, NOTCH3, DOCK4, CFAP47
Column: 41389_2022_411_MOESM21_ESM.xlsx-7647-gene
Caption: TCGA-SNP

Genes (92): IGSF10, SPTBN2, TSHR, TYW1, CDC27, ZNF653, MYH6, CLEC1B, BCHE, KCNH6, MYEOV, CHGB, PSD3, SGIP1, PCDHGA2, HROB, PNLIPRP3, LRP5, KRAS, NLGN4X, ATG4D, TTC19, LRRN2, PTGFRN, TULP1, FLG, NLGN3, INSYN1, OR2J1, G6PC2, BIN1, NFAT5, WDR81, CARNS1, EMILIN3, SDCBP, MXRA5, BEND7, SKIC8, BTAF1, B3GNT8, ADAMTS13, WDR90, SPEG, PM20D1, FANCD2, PIGK, FAT4, PLCG1, POLE2, DDX18, COLEC11, CYP7A1, MIDN, MEGF6, ZNRF4, SHQ1, P2RY4, BMS1, AHNAK2, IL38, TP53, KALRN, GAB2, AP3S1, ARHGEF25, ZC3H12B, PIK3R4, TRIM17, XPO7, OR10G4, H2BC11, TNC, ORAI1, CACNB1, ELFN2, SH3BP4, PANK4, FRG2B, ELMOD1, RPS11, SH3PXD2A, FCRLB, OR13D1, ALS2CL, DCAF12L2, TBC1D32, DUSP12, SRCAP, DDHD1, TTLL3, RAB15
Column: 41389_2022_411_MOESM21_ESM.xlsx-7649-gene
Caption: TCGA-SNP

Genes (118): ZEB1, GDF11, HOMER2, DDX31, KCNT1, DBNL, TBP, EGR1, PC, CACNG3, ITK, PCDHA7, ART1, ASPM, PRSS35, KRTAP10-2, SEMA6B, SLC52A3, SCUBE1, NPAT, IDS, ASB9, MYOZ1, SCN1A, TSPAN32, DNAH17, FLT4, PCNX2, PLK3, CCSER2, FLNA, CCT8L2, CYB5D1, AKAP6, ARHGAP18, DLGAP2, FLG, PCDHA4, VPS13D, TPO, ADAMTSL2, CECR2, U2SURP, OR12D2, OR13F1, KRAS, ALDH16A1, MUC16, TCEAL5, A4GNT, DMD, KRR1, OR10A6, CACNA1A, KIAA1217, MTM1, PCDH11X, NTF3, TP53, CIP2A, KIF3C, PTGS1, LRP1B, VAV2, CFAP47, BRF1, PXDNL, GTF2IRD2B, GALR1, NPEPL1, GRHL3, SVEP1, VEZF1, TASL, KCNA2, TAS2R42, FLNB, TDG, FSTL4, DAAM1, IGSF1, MUC6, SPARC, CACNA2D3, PPEF1, C4A, LRRK1, ZFYVE9, GRSF1, PTPN13, SLCO6A1, HECW2, SH3TC1, GUCA2B, HOXA1, DAB2IP, OR1K1, ZNF521, E2F3, PDS5B, MYO3B, ARHGEF37, HCK, TERT, FAT2, PRKN, DNAJC13, MROH9, ARFGAP2, CSMD2, OR9G1, MUC4, AK7, NOBOX, FLNC, RAB39A, GPR83, PCDH10
Column: 41389_2022_411_MOESM21_ESM.xlsx-7652-gene
Caption: TCGA-SNP

Genes (57): NGF, KRAS, TLN1, GPRIN1, PACSIN3, ZNF217, HGFAC, TGFBR2, MVB12B, BTNL9, SLCO1C1, ZNF292, PSMC2, ZSWIM3, RBMXL1, PIGQ, HR, ABCC9, CFB, NRSN1, STON1-GTF2A1L, FBXO15, IRAG1, EP300, ENDOD1, FANCD2, OR6S1, TRIM26, PARD3B, PCLO, TAF1, ZNF676, SLC25A10, HIPK3, DSC1, RTEL1, FCER1A, TPO, TSC22D1, HECW1, THEMIS, TXNDC15, SPTBN2, ETV3L, SH2D4A, NIN, ZFP91, SNAP29, KRABD4, PLXNB3, SPTA1, PRUNE2, OSBPL9, HAVCR1, FCN2, CAPRIN1, KRTAP4-7
Column: 41389_2022_411_MOESM21_ESM.xlsx-7885-gene
Caption: TCGA-SNP

Genes (165): MACF1, PAPPA2, RAI1, PDE10A, SUGT1, ZMIZ2, CD200, SBF2, PLEKHA3, ZNF675, KCNH2, SULT1C4, ZNRF4, AMER1, KRT23, PRPF8, PRIMPOL, GPRC5B, NFRKB, CLC, ABCB1, SERPINA10, SH2D3A, C12orf60, STAB2, CACNA2D4, AP4B1, MAP3K5, ACAN, UGT2B28, ZNF239, OR10G3, ANKHD1, MAOA, ADGRG4, INSR, CCDC50, C9orf50, SLC30A1, NUAK1, SUN2, SLC38A10, EEF2K, MROH7, CNR2, PSPN, PLXNA2, OSBPL10, IL15RA, RHNO1, NUP88, AHSG, OR2S2, CFTR, ALPK2, SP140L, NUDT18, WDR25, CIC, CWH43, CYP4F22, TASL, ATP8B2, TIAM1, LYZL4, CLU, TXLNB, GTPBP2, ARMCX1, EPHA7, CAB39L, SLC2A9, PLEKHH1, OR4E2, DUOX1, ZNF311, GLP1R, NLRC5, ZNF285, BCL11B, ANXA7, CAMK1G, AKNAD1, KMT2B, S1PR3, FLRT2, OR52B6, MAGEA12, FUS, DNAH5, ZZEF1, LRP1, BTNL2, BCL11A, FRAS1, EIF4G2, FAT1, MLN, OR1L1, DAB2, HMMR, PANK4, PGBD1, ACBD3, NAT2, SLC39A3, TTN, RABEP1, RMND5A, CUL7, SAMM50, BRCA1, TMEM120B, CCRL2, SLC18A2, GPER1, FOXG1, SIGLEC10, KHDRBS3, COL5A1, CDAN1, MUC20, CSGALNACT1, CACNA1D, IL22RA1, PRKCD, USP31, KRAS, TNXB, PPT1, PPP1R9B, ACACB, SORCS3, MUC4, ME1, SEZ6L, COL22A1, LRRC25, EPHB1, SIRPG, ALDH16A1, CEACAM3, LYZL2, FAT3, UFL1, SLC12A6, LAMA2, RTL9, HPR, CDH11, DDX60L, IL38, IFFO1, ZNF502, ALPK1, PASK, SCAND3, MICAL2, OR4N2, EMILIN3, LILRB3, CDK14, HEG1, CCAR2, PIK3CG
Column: 41389_2022_411_MOESM21_ESM.xlsx-7886-gene
Caption: TCGA-SNP

Genes (50): AKAP12, PARP4, COLEC12, MUC16, NPIPB15, GLI1, POTEG, ACSM1, OR10K2, EP400, CLVS1, TP53, MKI67, ITPKB, CDC27, NRG1, SLC61A1, PES1, DUSP10, C5AR2, UNC13A, XYLB, GLI3, DGKB, DLGAP4, BCL11A, RBM10, KRT37, POTEM, OR4Q3, ADAMTS14, FLG, TFB2M, FNDC11, MTMR4, JPH3, KRT31, ENTPD6, SSMEM1, ZYG11B, SEMG2, TTC3, MUC5AC, ISYNA1, SPATA31H1, HNRNPC, RAB19, TOGARAM1, KRT72, TAF5L
Column: 41389_2022_411_MOESM21_ESM.xlsx-7887-gene
Caption: TCGA-SNP

Genes (52): BMS1, CSMD2, KRT86, MELK, ZBTB3, INCENP, TYROBP, KDR, ZNF70, ASB15, TBP, PTBP2, MEGF8, NXPH1, ALDH1A3, SLC6A19, KMT2B, PTK2B, CD33, FOLH1, PLIN4, OR8K5, BDP1, EPCIP, RALGAPA2, SLC7A2, NPHS1, ASTN2, AXL, LAMP2, PCDHGA8, CILP2, KRTAP4-9, ZC2HC1A, ZNF480, CSMD1, ZNF155, SLC12A3, DDO, DOCK8, VN1R4, KRTAP10-3, PYGO1, KCNB1, RET, CACNA2D3, GRIK3, DNAH9, MYO1C, SLC1A3, TGM7, CHST1
Column: 41389_2022_411_MOESM21_ESM.xlsx-7888-gene
Caption: TCGA-SNP

Genes (103): GPR87, CEMIP, PHF21B, POLQ, CDC27, GEMIN5, DVL2, PKN3, NSUN4, NF1, LRMDA, CCDC183, SPART, TTC21A, CLHC1, OR6S1, CADM3, OR10G4, NCR2, MYOZ1, SYNPO2, PIGQ, BOD1L1, USP2, TYW2, CYP2C19, CYP24A1, RAPH1, PEBP4, PLA2G4E, ADAMTSL4, TMX4, HNRNPC, SECISBP2L, RIT1, HLA-DRB1, ABCA4, GGT1, QTRT2, SCAND3, AMPD1, NSD3, ZNF804A, IRAK1BP1, FOXQ1, MUC16, TXNRD1, GPLD1, PCDHB13, SLC28A1, ABCB11, H6PD, SPAM1, MICAL2, RGS22, DRG2, USHBP1, ADRB2, TDG, BTNL8, TSHZ2, SPMIP8, IGSF9, LIPC, ADAMTS18, EHMT2, SPTA1, TPTE2, HSP90AA1, ASH2L, ZIM3, PRKG1, LYPD5, PRSS12, MIEF2, CXCR4, TENT5C, CACNA2D2, NOCT, MX1, GRIN2D, RNF139, CDH20, SLC52A1, RNF144A, SPTB, TAS1R1, TRPS1, KRAS, CD52, OR10A2, SMAD4, ACKR5, BBS9, PAPPA2, PRKAR1B, ST8SIA2, TRIM6-TRIM34, LSG1, ZBTB9, ALDH1L1, SCN4A, OR10Q1
Column: 41389_2022_411_MOESM21_ESM.xlsx-7889-gene
Caption: TCGA-SNP

Genes (97): ANKRD30A, PEG3, ESAM, PTPN11, DNMBP, BFAR, RGMA, EPPK1, CCDC39, MAGEC2, ZNF385D, PKDCC, KCNQ4, NRSN1, GLB1, KRAS, LCP1, PXDNL, GZMM, HEXIM1, SERPINA3, RTN3, TBP, GLMN, FURIN, AJAP1, CDC27, CELF6, E4F1, SRPK1, PCDHGA6, PIGZ, CIAO1, NMT1, SLC8A3, PTPRS, XYLT2, ADGRV1, RFPL1, ATP4A, IGSF10, FBXW5, MLLT3, CORO2B, PRKDC, FMN2, COL25A1, EED, C10orf62, BCLAF1, COL27A1, EPB41L3, OR52K2, TAS2R19, ZNF804A, HSD3B1, NTF3, MUC5AC, BUB1, TMTC4, CDC42, ZFHX3, RRP7A, FOXN1, ZNF831, ADGRA2, PSG3, MYH6, PHLDA1, OR2J3, TRRAP, SETD9, TSC22D1, RBL1, SLC6A4, CA6, HMGB3, DLG4, TCN2, HOXA1, PBXIP1, EPB42, DCAF17, SIK3, ALMS1, AXIN1, GAD1, MUC16, GUCY2F, GPR151, ZNF285, UNC79, PUS7L, ATAD5, CARD9, TUBA3C, MC3R
Column: 41389_2022_411_MOESM21_ESM.xlsx-7890-gene
Caption: TCGA-SNP

Genes (65): HLA-DQB2, CCDC150, GDPD5, PTPRU, GBP7, DSP, TRIM7, NLRP8, YJEFN3, ZFAT, DSCAML1, PSG9, EFTUD2, GRIN2B, PCDHGA7, SMAD4, BICD1, FBXO47, MUC6, TP53, TENM3, MLLT3, LRFN2, PRKRA, HOXB3, NRDE2, SDK1, ITGA3, PTPN14, ITIH6, DOP1B, DKKL1, OR2L3, TNC, MICAL2, RCC1, NXN, PPEF1, HGFAC, PCDHB1, NCLN, AURKA, KRTAP6-2, FLNA, SYNE1, SPACA3, NCOA3, NTRK1, DNAH11, XYLT1, GJB1, PLEC, TASOR2, CACNA1G, CDC27, ATRNL1, ZNF486, SCN9A, LRRK1, FRMPD4, USP15, EP400, ZNF208, MYO10, WWC1
Column: 41389_2022_411_MOESM21_ESM.xlsx-7891-gene
Caption: TCGA-SNP

Genes (63): ZNF142, KRTAP10-4, SULT1C2, CFTR, UBQLN2, AP3S1, EPHB6, LRP1B, HGFAC, NUDT14, TMX1, DYNC2H1, DEK, DCSTAMP, CNTN5, PNLIP, DOCK3, SVEP1, HOXA1, IGBP1, RPGR, PXT1, ZMYND8, GAS6, AGBL2, MXRA5, FAT4, ZHX3, KPRP, AMPD3, TMEM18, DRD5, B4GALNT3, IVNS1ABP, KRAS, ZNF285, OR4C6, DAGLB, KCNQ2, PCMTD1, CFAP299, CYP2A6, TBP, AQP7, EEF2KMT, CDC45, BRPF3, KRT37, ERAP2, ZNF493, LRP2, PTH2, CLYBL, MLLT3, TRPM4, PRRX1, LRP11, WASL, CDC27, CSGALNACT1, NCOA3, CYB5R3, TP53
Column: 41389_2022_411_MOESM21_ESM.xlsx-7893-gene
Caption: TCGA-SNP

Genes (27): TMEM82, GALNT16, NALCN, KRT6B, HERC2, CYB5R5, SRRM2, PSG4, ACBD6, RANBP2, ASPSCR1, MLLT3, NUDT17, VARS2, MAGEA3, PHACTR4, SLC7A10, TYRO3, PARP4, FMN2, LRP1, GTF3C3, ZNF607, PTGS1, RBM23, ZNF285, OGFR
Column: 41389_2022_411_MOESM21_ESM.xlsx-7897-gene
Caption: TCGA-SNP

Genes (74): MUC5AC, RIN2, ESAM, MARK1, TFAP2A, RSBN1, KIF1B, BRWD3, MXRA7, KRAS, CDH11, MRPS2, SPHK2, EPHB4, ZNF174, KRTAP10-2, FLNA, SH3GL1, ALDH3A2, GREB1, SLC35G6, KCNA5, POU6F2, DEK, TOX2, INPP5F, SORCS3, ARHGAP15, PCDHGA6, TAAR9, METTL17, EP400, PSD3, FANCA, PLEKHH2, FHOD3, HYDIN, BNC1, DUOXA2, MAST4, ANGPTL7, FAM135B, ITGAL, ZNF626, AKAP13, ANKRD28, NCOA6, KRT4, ST3GAL2, MLLT3, SIDT2, PRSS1, PKD1L1, NT5C3B, RNPEP, ENTHD1, BTG2, SLC5A1, SMAD4, MBTPS1, SLC25A6, KMT2E, TCP11L1, OR5T3, PALMD, RBBP8, LCE1E, GLCE, NXPE4, COL6A2, UBR2, FBXO45, SLC2A9, FBXO40
Column: 41389_2022_411_MOESM21_ESM.xlsx-7919-gene
Caption: TCGA-SNP

Genes (61): SPRYD3, C14orf39, DYSF, GBP7, KCNT2, GOLPH3, TRIM58, ERICH3, PHLDB3, ROBO1, CAPNS1, PCDH9, KRTAP6-1, FAT4, KCNA6, MLLT3, TSC22D1, ADGRL4, MED16, KLK1, HCK, RAB3IP, CDC14A, XDH, ATRIP, ABCA12, COL6A2, SH2D3C, TSC22D4, FAM47A, ARID2, OR4D5, FAT2, NOS3, BSG, CARMIL2, TRIM49, VRK3, NLRP4, PSKH1, GTF3A, FCGBP, TDG, FLNC, NLGN3, LRBA, MROH7, JAG2, PLA1A, GDF6, TBP, TTN, TBC1D12, NEFH, TNRC18, GNAQ, KRAS, NCOR1, AMOT, ACE2, HOXA1
Column: 41389_2022_411_MOESM21_ESM.xlsx-7922-gene
Caption: TCGA-SNP

Genes (204): MRPL39, FOLH1, TTN, NFATC2, USH2A, PUS7L, TNKS, PLA2G4D, SH3BP2, LVRN, EVI2A, PCDHGC3, MFAP3, RAB11FIP5, MUL1, KCNA7, SLITRK2, CTSG, ARHGEF3, MUC5AC, PCDHB7, L3HYPDH, CD248, PLCH2, LILRB3, ASMTL, DBNL, PTF1A, C5, COQ8B, CD19, NCKAP5, GSDMA, CBX5, PCDHB12, SCD, F13A1, FAM107A, ZNF831, NT5DC3, DISC1, ST8SIA3, BLTP1, KRTAP5-5, PLEKHG7, KRTAP10-5, ACSF3, KCNH1, PMPCB, PLCB4, PPP1R26, HLA-G, TECTA, LGALS14, SERGEF, HDAC3, HPR, NEK10, RAD54L, TGM3, C3orf18, MTMR11, SEC14L1, MUC21, SCIMP, PALM2AKAP2, HTN3, RAG1, BTNL8, IL6ST, GYPC, FLVCR2, FRAS1, CNOT12, ALPK3, TMEM119, RAB36, PRPF8, MBOAT7, TLN2, NAALAD2, NEB, MAS1, NHERF1, EPHB4, KRAS, IFNL1, TNR, HOXA3, DHRS1, MGP, MAP4, ALDH3A1, OR5A1, FRRS1, OR2F1, PKDREJ, DNAH10, GPR39, FAM47A, ZNF92, HEATR1, UMODL1, HEY2, CCDC13, DKKL1, CRYBB2, ABRA, JHY, DMD, ARHGAP25, KCNK1, G6PC2, FKTN, CDCA2, HCN2, SMCR8, ZNF789, PCDHA8, MROH7, OR51S1, DHX38, HTR1B, CDH17, CMYA5, CPEB4, PTK2B, GREB1, TRAPPC12, ADAM30, AVPR2, OR51F2, BTK, WDR35, CAND2, KRTAP12-2, AKR7A3, FBXL18, AKAP10, ALMS1, SYT3, PDE6C, SF3B2, ATP4B, FBLN2, OR51I2, MICAL2, TACC2, FUT2, PCDHGA6, TRPM6, MED12L, ZNF626, TAS2R50, KRT1, KLHDC7B, OR9Q2, NFYC, NME9, RBM12B, ZNF770, LRP1, GIT2, KRT77, SERPINA4, OR52B6, VEZF1, SAMD15, SLC38A12, RASGRF1, OR52I2, BCR, TNXB, EPHA8, OR1L1, DNAJC6, KALRN, LONRF3, SHROOM3, CYYR1, D2HGDH, IFNA6, HNF1A, GARIN4, NT5C3B, ZNF625, TAS2R4, PLXNA4, MBL2, OR4S2, PATJ, MSGN1, IGF2R, FRYL, FHOD3, DCUN1D1, CENPT, FREM2, NUP214, ITGAM, ZDHHC6, PLXDC2, APOBEC3H, ROS1
Column: 41389_2022_411_MOESM21_ESM.xlsx-7925-gene
Caption: TCGA-SNP

Genes (202): UBXN11, SLCO6A1, OR2W3, SCAP, TRMT1, FRAS1, BLTP1, WDR93, MUC1, PIK3C2B, MLLT3, ENDOD1, NLRP7, TLN2, KRT13, UGP2, LPP, OR10S1, SPSB1, ADAMTS18, PTPRF, ZC3HC1, HCFC1, MEGF10, HIVEP1, ZNF45, MED1, MYO5C, SGPP2, AHNAK2, NLRP3, SLC24A3, PUS3, NAGLU, FOXR2, ANO3, OR6S1, CA9, ERCC5, GRPR, ELAVL4, COL4A6, CCHCR1, JPH3, PSD3, VSTM1, DHX57, SWAP70, ATP8A1, PCDHB3, DNAH7, TAOK2, GAA, SPATA46, KL, KCNU1, MYOM3, MTTP, ETNK1, GPRC5B, USP20, ZNF486, ZCCHC14, ERBB4, ATP13A5, OR2J1, CNOT12, CABP5, OPN4, HNRNPM, OLFML2B, AGR2, DRP2, ZBTB3, IPO13, SYT1, FUT2, VCAN, TMEM132A, POLR1B, STK17B, SDR39U1, HELQ, PDXDC1, KHNYN, GNAZ, ZNF142, ZBED4, PTX4, PPP2R3B, CDH10, FZD6, LILRA6, VCL, LMTK2, ASTN2, DISP3, PABPC3, MATN4, OBSL1, ANKRD27, MTOR, SLCO1B1, ITIH5, TXK, MYH14, NLRP4, IP6K2, NPNT, SPTA1, COL6A5, KIAA1614, IRF2BPL, ELAPOR1, OR10Z1, HSPG2, LRP5, CLEC4M, PRPSAP1, ABCA10, CUL9, ZSCAN1, PSCA, ZSCAN5B, HLA-DQA2, MTMR1, EPS8L1, CUEDC1, PRSS37, FLT3, DKK3, MYO3A, DUOX2, RIC1, DCPS, LRP4, GLT6D1, MUC5B, TMEM244, FAAP24, OR10K1, FGF6, P2RY2, CHST11, SORCS2, HAUS7, ZNF75A, KLHL4, MUC5AC, PITPNM2, ESRP1, ZNF626, SSTR4, ALK, ZNF790, SCARA5, FPR1, UBQLN3, KLK4, KRAS, DDR2, CLCNKB, OR2G2, IL20RA, UROC1, CHAD, POM121L12, SNTG1, SLCO1C1, AMELX, FOXS1, USP10, DHCR7, TSC2, MUC6, FOXD4L1, AHNAK, ATP13A2, DNAH17, IGSF1, MECR, MYH11, HASPIN, PTPN23, RHBG, AKR7A3, NDNF, ANKK1, MCCC1, IL17RC, OR1A1, CSK, MUC16, PRDM13, CMAS, ZNF285, NCAPD2, ARHGAP29, FMR1NB, MAP2, FOXP4, HCRTR1
Column: 41389_2022_411_MOESM21_ESM.xlsx-7926-gene
Caption: TCGA-SNP

Genes (75): HOXA1, EPHB6, MLLT3, SNX20, OR12D2, ZNF721, HELQ, SEC16B, NRK, TENM4, DNAH10, PCLO, TLR6, LAMC1, MUC5AC, EPHA8, OR5L2, LRRN2, TBP, ACTG2, PER3, TRIP12, SFRP2, XIAP, GALNT14, P2RY8, PTPN11, VWF, ENAM, MDGA2, PRR23B, TONSL, CCDC28B, TMEM231, KRAS, OR13H1, RELN, PSD3, GPI, BTBD6, NCBP2L, CDC27, NUP205, PTPRD, ATR, CRB2, PRR27, MED12L, IRF7, ABCC8, GPR179, ATPAF1, FBN2, GBP7, PGM2, DEFB119, FSHR, SMARCE1, OBSCN, HS3ST2, STXBP1, ADAMTS5, KNL1, PCMTD1, ADGRB2, DISP2, TRIM37, SLC10A2, TP53, MDGA1, HLA-DQB2, ZC2HC1C, CNPY2, NLRP5, PTGIS
Column: 41389_2022_411_MOESM21_ESM.xlsx-8001-gene
Caption: TCGA-SNP

Genes (33): TIMELESS, KRT86, ADGRG4, TAGLN2, MLLT3, ZFHX4, SALL1, ZNF431, KCNA1, EPHB6, PLEKHG5, HEATR1, KRT6B, TOM1L1, BRCA1, PCMTD1, NOL4, ARHGEF7, FOXP2, CBS, CT45A5, SLC9B1, DENND4B, DROSHA, MUC17, TMEM132B, RECQL5, SRRM2, GABRE, ZNF561, MYO1C, COL5A2, PLPPR4
Column: 41389_2022_411_MOESM21_ESM.xlsx-8002-gene
Caption: TCGA-SNP

Genes (46): EZR, SYNE2, MUC5B, LPAR3, NCOA3, DHX58, TRH, HNRNPC, HLA-DQA2, MDN1, SPTA1, SUGCT, MUC6, FRG2, RPH3A, AP3S1, UGT1A9, FANCD2, GRM1, KDM1A, BMP2K, FAM13A, PTH2, HGFAC, TYRO3, ZNF442, SRCAP, DGAT1, DYNC2I2, RRP12, OR10G4, TRPS1, EPHB6, MAP7D3, BPNT2, CACNA1I, TUBGCP6, SLC4A5, IFT122, SLC45A2, CDC27, TXNIP, KIR2DL4, TULP4, SVIL, TTN
Column: 41389_2022_411_MOESM21_ESM.xlsx-8003-gene
Caption: TCGA-SNP

Genes (136): TENM4, MYH4, WNK4, DENND4B, RTL9, ACTL9, EPHB6, GPR153, ZNF3, SIGLEC5, DAAM1, RP1L1, PSD, NOP9, KRT35, LMO2, ECHDC3, OR12D2, ACE, USP10, ZIC1, ZNF335, NFAM1, SLC8A2, DYRK1A, GGT6, PTPRS, CXCR1, PPIL1, OR5I1, MUC21, MYO5B, PPP2R1B, HMGB3, OR11H12, IRAK1, SPTBN2, HSP90AA1, FCGBP, MAPK13, LIF, ZNF134, ODF1, MTUS1, FBXO24, ANPEP, SPATA46, KRT32, MIB2, ATN1, OR10G9, TMEM109, GAS2L2, GPRC5D, PRAG1, WRN, ASTN1, STAU2, RP1, CCDC8, GPRASP1, KIF17, CHERP, MYRIP, KRT84, COG1, CHRDL1, TYRO3, HAUS5, CNGA4, PTCH2, MCM2, TOR1AIP1, OR3A3, KLK4, NSUN4, TRIM4, ZAN, PCDH15, KRAS, EPHA5, ADGRL4, HERC2, GJC3, SPTA1, LGR6, LRRCC1, SPATA32, CYFIP1, RSAD1, AREL1, ENY2, CBX3, LENG9, ERBB4, MCHR1, SEC31B, EXD2, RANBP3, KLHDC7A, TLR4, RANBP2, CDH8, HCFC1, OBSCN, OPN1LW, AZU1, TENM3, GMPR2, FABP12, GALNT2, TP53, RNF182, AHNAK2, DENND5A, NPY5R, OR4S1, DEK, AP3S1, MBOAT7, KCNJ12, MLLT3, HGFAC, OR2AE1, H6PD, AHR, KPRP, NACA, BOLA1, GABRA5, CALN1, DVL2, TTI1, SPATA20, NASP, LHFPL2
Column: 41389_2022_411_MOESM21_ESM.xlsx-8005-gene
Caption: TCGA-SNP

Genes (48): DLL1, MAML2, ARHGDIB, RNF145, ARAF, ADAM22, PRTFDC1, MYH13, PXDN, IL12B, BMS1, KRT83, DUSP6, ADD3, CUX1, TYRO3, ARHGEF17, IGSF8, CELSR3, LRIF1, ZFYVE28, MAP4K2, PANK4, TOPBP1, FAN1, CLCN5, XKR7, LRP1, KLHDC8A, TMEM14B, HR, FRG2B, CDKN2A, FLNA, N4BP2L2, VEZF1, UGT1A4, GRID2, DEPDC1, KRAS, SOHLH2, TP53, PLCD4, AJAP1, POM121L12, MYO9B, FCGBP, ZNF585A
Column: 41389_2022_411_MOESM21_ESM.xlsx-8124-gene
Caption: TCGA-SNP

Paper: PMC9232547 (part 1 of 4)
